Gene lists read by software from the paper's tables and supplementary files (Rummagene). Names were converted to human gene symbols, whatever the organism studied; row order is not kept.

Genes (7): DPP6, EYS, FHIT, IL1RAPL1, NR3C2, NYAP2, PDE4D
Column: NIHMS2113252-supplement-Supplementary.pdf-9-Unnamed_1

Paper: PMC12764381
